Paper: PMC9426414
Source: Rummagene, which extracts columns of genes from supplementary tables. Genes are given as human symbols even where the study used another organism, and not in the table's order.

Column: mbio.01944-22-s0007.xlsx-Table_S2-Table_S2_qPCR_primer_list
Genes (13): ACE2 FOLR1 FOXG1 FOXJ1 GAPDH IRX2 KRT5 LMO3 MUC5AC PAX7 SCGB1A1 SIX3 SNTN
